Paper: PMC5748806
Source: Rummagene, which extracts columns of genes from supplementary tables. Genes are given as human symbols even where the study used another organism, and not in the table's order.

Column: nutrients-09-01356.nxml--Gene_Expression_2
Caption: The results presented in **Table 1**  The effect of flavonolignans (silychristin, silybin and silydianin in concentrations of 10, 50 and 100 µM) on pro-apoptotic genes’ expression in the A549 cell line. The data represent means of ± SD, n = 810CASP3CASP8CASP9BCL2BAXAPAF
Genes (5): CASP9 BCL2 CASP8 CASP3 BAX
